Source: Rummagene, which extracts columns of genes from supplementary tables. Genes are given as human symbols even where the study used another organism, and not in the table's order.

Genes (622): MPPED2, NARF, CACNA1E, RPUSD1, GRN, PPFIBP1, FBXL12, TRADD, DHX58, CREBL2, CLP1, IL20RB, SETD7, GDE1, ASAP3, ZBED1, JAG2, GNMT, DHRS9, KIRREL2, GLI3, TNC, BPGM, TSEN34, XIRP1, BAD, UCK1, VSIG8, CXCL13, ISG20, CEP85, GLB1L3, ATP1B2, PRKAR2A, FCGRT, MYL5, GTF2F2, MVB12B, MACF1, MYOZ1, TRPM2, VMO1, SCIN, ST14, FAM199X, FZD2, LPIN3, S100A5, MINAR1, PRMT2IP, TRAPPC5, STX5, TACSTD2, ZNF385C, DYSF, CKB, CEACAM19, HEXA, MRFAP1, NLRP2, MYRF, GPRIN1, DENND1B, RTRAF, ARFGEF3, GNG4, ADA, SH3BP5, S100A13, RNF34, P2RY6, LAG3, MKRN1, FKBP11, LYSMD1, ARHGAP22, MED10, WARS2, TMEM14C, ANKRD35, MTOR, CFAP20, UNC93B1, DHDH, PDXDC1, MARVELD3, PDCD6, TYROBP, SOD1, GFER, WDR45B, SLC37A1, PAX8, DIABLO, SEMA4A, HIPK4, GNG8, CYB561A3, CFAP251, C1S, HDAC3, BSCL2, GRIP1, IFITM3, UACA, STAP1, ITPR1, COL6A6, NEK8, FSTL1, DRAXIN, CHST12, HAS1, CCR10, NOAZFP, PLIN4, SIGLEC5, DPF2, FFAR2, THBS1, PARP6, MAX, GSTK1, TMEM236, NAAA, C11orf16, AGO1, PILRA, SEMA3B, UBALD2, THRB, LYPD5, CPLX3, TENT2, FLT1, ZNF106, SLC17A3, APOC1, CDK2, GPM6A, NOS1, ATOX1, MATK, RNF114, UTF1, RGPD1, GSTP1, GPRIN3, BBS12, RET, HLA-C, CDC42BPA, GNAI1, SLC47A1, NEURL3, TAS2R31, ABHD17C, URB2, GPHRA, HIPK2, BCL2L13, PLAC8, ANKRD27, NOS2, APOE, INPP5J, RHEBL1, COL9A3, DEPDC4, CDK8, MEIS1, DDI2, TMEM229B, XCR1, SMIM3, SLC29A1, CC2D2A, LUZP1, ANXA4, RRAGA, PCDHGA7, GFI1B, CD38, DCLK2, RNF130, GAREM1, GGT5, INTU, EGLN3, GOSR1, SIGLEC14, SPSB2, ZNRF2, LIMA1, MEFV, GLDC, RBFOX2, C1QTNF12, SFT2D2, ASAH1, TSPOAP1, CCR8, PTH2R, MLXIPL, TLE1, SECTM1, EXOC2, SQSTM1, NAV1, ZNG1F, AIRE, COPA, CLIC2, RPUSD3, ANGPTL4, H3C10, LRRC7, H1-0, TEAD3, GPBAR1, HIVEP3, NAPRT, CDCA4, NFE2L3, TM2D3, ADCY1, BOK, DAPP1, GCH1, ACSBG2, AXL, CXCL11, RAMP1, ABI3, HOXA10, STAMBP, CPE, PPFIBP2, ARSA, RBM11, GIMAP6, COP1, ARID1A, LSM2, MRPL57, AKIP1, PSAP, RRAS, HS3ST1, PRH2, MPP1, POMC, ADGRE3, WSCD1, ASMT, GFPT1, MARCHF10, SLC35E3, NCF1, SACK1D, SLC35F6, MAPK12, IFI30, RHOD, C7orf57, COQ7, KIF18A, INTS9, TRIM72, F8A1, C2, KLHDC9, SMTNL1, LPGAT1, VCAN, C1QTNF1, ZDHHC19, CXCL6, SEPTIN4, ADAD2, BBS5, TNFRSF6B, TFB2M, EFR3B, PNKD, XPR1, PPP1R15A, LIN52, SCD, CHD1L, IFITM2, LANCL3, PRRC1, GRM4, CD68, SLC9A7, NTAN1, SRGAP3, DHX9, FXYD6, ITGA10, GAL3ST2, OSBPL1A, RAB9A, MRPL28, EMC1, CMTM4, PDE1B, TCN2, S100P, GNB3, BAALC, ME3, ZSCAN20, TSPAN3, C1R, TENT5A, IGFLR1, RAB3IL1, CAMKK2, HLA-G, NAV2, ZNRF3, ADAT3, FCER2, DOCK3, TOM1, TAGAP, DAZAP2, C1orf141, TRPV6, TRAPPC4, RRAGD, PLEKHA7, HTATIP2, MADCAM1, SPN, ATP10A, GREB1, TMCC3, LIX1, SLC67A1, IL18BP, CEMIP, VPS26C, ZNF471, LMCD1, STAT5A, AHCYL1, VANGL1, SLC9A1, KIAA1614, RAD51B, SPATA6, GSTM4, SLC37A2, SSTR2, CR1, OR52B6, PANK2, SYNGR2, SP140, ZNF221, SCHIP1, TPRA1, ATG13, DAB1, SLC12A7, RIPK4, ARL6IP6, TSNAXIP1, TNFSF8, MLANA, DBR1, GRM1, NR1I2, PCDH1, NR1H3, H3-3B, PPM1J, CDS2, PSMG4, IQGAP3, CCDC150, APOA2, SLC5A9, ACOX2, TMEM123, PEBP1, IL4I1, PCBP1, OLIG2, TMEM187, HEXD, PIP5KL1, CTPS1, WBP1L, ASS1, YY1, PLEKHA6, TMEM248, HESX1, BAHCC1, IL12RB1, ITM2B, TMEM132E, MIF4GD, OPN1SW, NUDT17, CHODL, IRF2, LCA5, RECQL4, CTSH, TNFSF10, DNAJC11, TMEM176A, HSD17B14, ZNF358, USP42, UBE4B, MED28, GALNT8, SLC17A5, PDE6D, NFKBID, SERPING1, NEBL, LMTK1, GNE, CD1B, GADD45B, CACNA1A, ACOT4, ATP1A1, ZNF555, GRAMD1B, RGS10, GTPBP1, GPR173, TMEM268, GRIN2D, CFAP92, CORO2A, LDLRAD2, ZNF622, METTL24, GLTPD2, PHF11, ADPRHL1, HPSE, EIF4G3, TMEM60, RRAGB, VANGL2, LGALS3BP, KCNT1, PAWR, ADGRG6, C17orf78, RAP1GAP, MLPH, SNX33, TMEM140, SLC38A5, PCDHGB5, B4GALT6, BLOC1S2, RPP40, ITGB3, HHIPL1, NAGLU, SORBS3, TMEM176B, THEM5, DIP2C, FKBPL, ADH5, TRAIP, GID4, NINJ1, ATG10, THOC3, ZFAND3, CD1E, SLC35D2, OLIG1, TRIP10, FSCN3, TCP10L, IFI6, FH, TMEM87A, GPRC5D, PLA2G2D, PLXNA4, SIGLEC1, CTF1, LACTB2, TMPRSS9, LRR1, SLC45A4, IFI27, B2M, ZNF823, SCAMP5, UBA7, HLA-F, TOR1AIP2, FBXL14, PGRMC1, DIO1, HLA-B, TDRD3, DNAJC6, ZDHHC4, GPRC5B, AAMDC, RENBP, MGAM, MRPL24, SLC68A1, WNK4, PRSS35, ADAP1, TCL1A, SSTR3, MDK, NWD1, OAZ2, HLA-E, IRF8, FCRLB, PLTP, SLC4A9, MECR, IGSF9, MYOM2, S100A1, KRT79, HLA-A, CCR6, ACP2, RILPL2, LHX4, DNAH2, RMI2, ARNT2, MYL11, COL15A1, OTOF, SAMD4A, MANBA, RIN1, LAMC1, PSMA8, PTGER2, GNGT2, B3GALNT2, NUDT5, CADM4, AMDHD2, APOL3, SLC5A2, GHDC, FOXC1, ANAPC13, GPR15, SMPD3, TNS1, KCNMB3, POU3F1, KCTD3, CORIN, DARS2, HINT3, PTPN7, LYSMD2, ABHD12, FEZ1, SLC25A10, CFB, PRB3, KLHDC7B, DACH1, LEPR, PTPRG, DLL1, SIAH2, ILDR1, UVRAG, MRTO4, MRPS18A, U2AF1, TPSAB1, SFXN2, LPCAT3, EGR1, APOBEC3B, ADAMTS2, EPC2, TCHH, FAM90A1, CFAP61, ARMC10, INTS3, LCP2, IL4R, EME1, ALOX5AP, EIF4E3, SAT1, NOB1, GGA3, PIWIL4, LMAN1, DBF4B, MED17, CTSA, GIMAP2, FAM3D, H2BC9
Column: pone.0062149.s002.docx-0-Gene_symbola
Caption: high vs. low antibody responders, we used the top 647 genes with p-value <0.05 (**Table S2**)  Response to rubella virus stimulation in high vs. low antibody responders to rubella vaccination (genes with p<0.05). (DOCX)  Click here for additional data file

Paper: PMC3641062
